Paper: PMC12391220
Gene lists read by software from the paper's tables and supplementary files (Rummagene). Names were converted to human gene symbols, whatever the organism studied; row order is not kept.

Column: 428_2025_4189_MOESM1_ESM.docx-8-Genetic_defect
Genes (6): BRCA1 TET2 PTPN13 SMARCA4 GATA2 PTEN
